Gene lists read by software from the paper's tables and supplementary files (Rummagene). Names were converted to human gene symbols, whatever the organism studied; row order is not kept.

Genes (8): ACTB ITGA2 STAT3 ABCB5 LIN28B ETFA CD44 PECAM1
Column: 13058_2022_1526_MOESM1_ESM.docx-1-1
Caption: selected for each target gene. (The different CRISPR sequences used are listed (Additional file **1**)  Additional file 1: Tables S1, S2, S3 and Figures S1, S2A-D, S3

Genes (7): CHEK1 FGFR2 B2M ITGA4 ABCG2 PLAT MAML1
Column: 13058_2022_1526_MOESM1_ESM.docx-1-2
Caption: selected for each target gene. (The different CRISPR sequences used are listed (Additional file **1**)  Additional file 1: Tables S1, S2, S3 and Figures S1, S2A-D, S3

Genes (8): TGFBR1 MERTK ALCAM FLOT2 DACH1 ITGA6 GAPDH PLAUR
Column: 13058_2022_1526_MOESM1_ESM.docx-1-3
Caption: selected for each target gene. (The different CRISPR sequences used are listed (Additional file **1**)  Additional file 1: Tables S1, S2, S3 and Figures S1, S2A-D, S3

Genes (8): FOXA2 MS4A1 DDR1 THY1 ITGB1 POU5F1 HPRT1 ALDH1A1
Column: 13058_2022_1526_MOESM1_ESM.docx-1-4
Caption: selected for each target gene. (The different CRISPR sequences used are listed (Additional file **1**)  Additional file 1: Tables S1, S2, S3 and Figures S1, S2A-D, S3

Genes (8): DKK1 TWIST1 JAG1 ATM MUC1 RPLP0 PROM1 FOXP1
Column: 13058_2022_1526_MOESM1_ESM.docx-1-5
Caption: selected for each target gene. (The different CRISPR sequences used are listed (Additional file **1**)  Additional file 1: Tables S1, S2, S3 and Figures S1, S2A-D, S3

Genes (7): DLL1 PTCH1 MYC ATXN1 TWIST2 JAK2 FZD7
Column: 13058_2022_1526_MOESM1_ESM.docx-1-6
Caption: selected for each target gene. (The different CRISPR sequences used are listed (Additional file **1**)  Additional file 1: Tables S1, S2, S3 and Figures S1, S2A-D, S3

Genes (7): AXL MYCN WEE1 DLL4 KIT GATA3 PTPRC
Column: 13058_2022_1526_MOESM1_ESM.docx-1-7
Caption: selected for each target gene. (The different CRISPR sequences used are listed (Additional file **1**)  Additional file 1: Tables S1, S2, S3 and Figures S1, S2A-D, S3

Genes (7): WNT1 GSK3B NANOG KITLG DNMT1 BMI1 SAV1
Column: 13058_2022_1526_MOESM1_ESM.docx-1-8
Caption: selected for each target gene. (The different CRISPR sequences used are listed (Additional file **1**)  Additional file 1: Tables S1, S2, S3 and Figures S1, S2A-D, S3

Genes (7): NFKB1 BMP7 KLF17 SIRT1 EGF HDAC1 WWC1
Column: 13058_2022_1526_MOESM1_ESM.docx-1-9
Caption: selected for each target gene. (The different CRISPR sequences used are listed (Additional file **1**)  Additional file 1: Tables S1, S2, S3 and Figures S1, S2A-D, S3

Genes (7): ENG KLF4 ID1 SMO CD24 NOS2 YAP1
Column: 13058_2022_1526_MOESM1_ESM.docx-1-10
Caption: selected for each target gene. (The different CRISPR sequences used are listed (Additional file **1**)  Additional file 1: Tables S1, S2, S3 and Figures S1, S2A-D, S3

Genes (7): CD34 NOTCH1 IKBKB SNAI1 ZEB1 LATS1 EPCAM
Column: 13058_2022_1526_MOESM1_ESM.docx-1-11
Caption: selected for each target gene. (The different CRISPR sequences used are listed (Additional file **1**)  Additional file 1: Tables S1, S2, S3 and Figures S1, S2A-D, S3

Genes (7): CXCL8 LIN28A NOTCH2 CD38 ERBB2 ZEB2 SOX2
Column: 13058_2022_1526_MOESM1_ESM.docx-1-12
Caption: selected for each target gene. (The different CRISPR sequences used are listed (Additional file **1**)  Additional file 1: Tables S1, S2, S3 and Figures S1, S2A-D, S3

Genes (9): ACTB HPRT1 B2M NFKB1 GAPDH STAT3 CTNNB1 MUC1 NOTCH1
Column: 13058_2022_1526_MOESM1_ESM.docx-2-Gene_name
Caption: selected for each target gene. (The different CRISPR sequences used are listed (Additional file **1**)  Additional file 1: Tables S1, S2, S3 and Figures S1, S2A-D, S3

Paper: PMC9107672
